Paper: PMC11783011
Source: Rummagene, which extracts columns of genes from supplementary tables. Genes are given as human symbols even where the study used another organism, and not in the table's order.

Column: main.nxml-Table_2-Unnamed_0
Genes (10): F10, F2, F7, F9, F12, F11, F3, F5, F8, ATP5PF
